Paper: PMC3937033
Gene lists read by software from the paper's tables and supplementary files (Rummagene). Names were converted to human gene symbols, whatever the organism studied; row order is not kept.

Column: 1752-0509-8-17-S5.xls-Table_S7_GO_full-Unnamed_3
Caption: biological process terms are relevant for T cell function (Table 3 and Additional file **5**)  Additional file 5Full Gene Ontology analysis results table. This contains details of the GO term enrichment analysis performed by the Webgestalt web resource. The background of the GO analysis is the immune response proteins. The null hypothesis significance test is the hypergeometric test and the p-values were corrected using the Benjamini–Hochberg procedure  Click here for file
Genes (282): A2M ACKR1 ACKR2 ACTB ACTG1 ADA AIMP1 AKT1 AKT2 AKT3 AP3B1 ARAF ARF6 ASAP1 ASAP2 ATG12 ATG5 ATM AZI2 B2M BIRC3 BLM BLNK BTK C1QA C1QB CALR CANX CARD8 CARD9 CASP1 CASP10 CASP2 CASP3 CASP7 CASP8 CBL CCL11 CCL2 CCL8 CCR2 CCR3 CCR5 CD19 CD1D CD2 CD22 CD247 CD27 CD36 CD3E CD4 CD40 CD40LG CD46 CD5 CD6 CD63 CD72 CD80 CD8A CD9 CDC42 CFL1 CISH CRADD CREBBP CRK CRKL CRP CSF1 CSF2RA CSF2RB CSF3R CTLA4 CTNNA1 CTNND1 CTSL CXCL10 CXCL2 CXCL8 CXCR1 CXCR2 CXCR3 CYLD DAXX DDX3X DHX58 DPP4 DUSP1 DUSP10 DUSP6 ECSIT EP300 EZR F2 F2R F8 FADD FLNA FLT3 FYN GNA12 GRB2 GSK3A GZMB HCK HLA-A HLA-B HLA-C HLA-DPA1 HLA-DPB1 HLA-E HLA-G HRAS HSP90AA1 HSP90B1 HSPA4 HSPA5 IFIH1 IGF1R IGF2R IKBKB IL12RB1 IL12RB2 IL13 IL15 IL15RA IL16 IL1R1 IL2 IL2RA IL2RB IL2RG IL4R IL6 IL6R IL6ST IL7R IRAK1 IRAK3 IRAK4 IRF2 IRF3 IRF7 ITGA2B ITGA4 ITGAV ITGB1 ITGB7 ITGB8 JAK1 JAK2 JAK3 JUN KIT KRAS LCK LCP2 LEPR LILRB2 LTA LTBR LYN MAP2K3 MAP2K6 MAP3K14 MAP3K20 MAP3K3 MAP3K5 MAP4K1 MAPK1 MAPK14 MAPK8 MAPKAPK2 MAPKAPK3 MAVS MKNK2 MMP2 MS4A1 MSN MYD88 MYL12A NFAT5 NFKB2 NFKBIA NOD1 NOD2 PAFAH1B3 PAK1 PARP1 PDIA3 PF4 PIAS2 PIAS3 PIK3CA PIK3CD PIK3CG PIK3R1 PIN1 PIP5K1C PLAUR PLCG1 POLR2H POLR2K POLR3C POLR3F PRF1 PRKACA PRKCD PRKCG PRKCQ PRKCZ PRNP PROC PROCR PSME1 PSME2 PSTPIP1 PTK2 PTK2B PTPN11 PTPRC PTPRJ PXN PYCARD RAF1 RASA1 RELA RELB RHOA RIGI RIPK1 ROCK1 RPS6KA1 RPS6KB1 SDC2 SELL SH2D1A SHC1 SIGIRR SOCS1 SOCS2 SOS2 SPP1 SRF STAM2 STAT1 STAT2 STAT3 STAT4 STAT5A STAT5B TAOK1 TGFB1 TGFB2 TGFBR1 TICAM1 TNF TNFRSF11A TNFRSF17 TNFRSF1A TNFRSF1B TNFRSF4 TNFRSF8 TNFRSF9 TNFSF11 TNFSF13 TP53 TRAF1 TRAF3 TRAF5 TRAF6 VASP VCAM1 VCAN WAS WASL XCL1 XRCC5 YWHAZ ZAP70

Column: 1752-0509-8-17-S5.xls-Table_S7_GO_full-Unnamed_4
Genes (285): A2M ACKR1 ACTB ACTG1 ADA AIMP1 AKT1 AKT2 AKT3 AP3B1 ARAF ARF6 ASAP1 ASAP2 ATG12 ATG5 ATM AZI2 B2M BIRC3 BLM BLNK BTK C1QA C1QB CALR CANX CARD8 CARD9 CASP1 CASP10 CASP2 CASP3 CASP7 CASP8 CBL CCL11 CCL2 CCL4 CCL5 CCL8 CCR2 CCR3 CCR5 CD19 CD1D CD2 CD22 CD247 CD27 CD36 CD3E CD4 CD40 CD40LG CD46 CD5 CD6 CD63 CD72 CD80 CD8A CD9 CDC42 CFL1 CISH CRADD CREBBP CRK CRKL CRP CSF1 CSF2RA CSF2RB CSF3R CTLA4 CTNNA1 CTNND1 CTSL CXCL10 CXCL2 CXCL8 CXCR1 CXCR2 CXCR3 CYLD DAXX DDX3X DHX58 DPP4 DUSP1 DUSP10 DUSP6 ECSIT EP300 EZR F2 F2R F8 FADD FLNA FLT3 FYN GNA12 GRB2 GSK3A GZMB HCK HLA-A HLA-B HLA-C HLA-DPA1 HLA-DPB1 HLA-E HLA-G HRAS HSP90AA1 HSP90B1 HSPA4 HSPA5 IFIH1 IGF1R IGF2R IKBKB IKBKE IL12RB1 IL12RB2 IL13 IL15 IL15RA IL16 IL1R1 IL2 IL2RA IL2RB IL2RG IL4R IL6 IL6R IL6ST IL7R IRAK1 IRAK3 IRAK4 IRF2 IRF3 IRF7 ITGA2B ITGA4 ITGAV ITGB1 ITGB3 ITGB7 ITGB8 JAK1 JAK2 JAK3 JUN KIT KRAS LCK LCP2 LEPR LILRB2 LTA LTBR LYN MAP2K3 MAP2K6 MAP3K14 MAP3K20 MAP3K3 MAP3K5 MAP4K1 MAPK1 MAPK14 MAPK8 MAPKAPK2 MAPKAPK3 MAVS MKNK2 MMP2 MS4A1 MSN MYD88 MYL12A NFAT5 NFKB2 NFKBIA NOD1 NOD2 PAFAH1B3 PAK1 PARP1 PDIA3 PF4 PIAS2 PIAS3 PIK3CA PIK3CD PIK3CG PIK3R1 PIN1 PIP5K1C PLAUR PLCG1 POLR2H POLR2K POLR3C POLR3F PRF1 PRKACA PRKCD PRKCG PRKCQ PRKCZ PRNP PROC PROCR PSME1 PSME2 PSTPIP1 PTK2 PTK2B PTPN11 PTPRC PTPRJ PXN PYCARD RAF1 RASA1 RELA RELB RHOA RIGI RIPK1 ROCK1 RPS6KA1 RPS6KB1 SDC2 SELL SH2D1A SHC1 SIGIRR SOCS1 SOCS2 SOS2 SPP1 SRF STAM2 STAT1 STAT2 STAT3 STAT4 STAT5A STAT5B TAOK1 TGFB1 TGFB2 TGFBR1 TICAM1 TNF TNFRSF11A TNFRSF17 TNFRSF1A TNFRSF1B TNFRSF4 TNFRSF8 TNFRSF9 TNFSF11 TNFSF13 TP53 TRAF1 TRAF3 TRAF5 TRAF6 VASP VCAM1 VCAN WAS WASL XCL1 XRCC5 YWHAZ ZAP70
